Paper: PMC11096414
Source: Rummagene, which extracts columns of genes from supplementary tables. Genes are given as human symbols even where the study used another organism, and not in the table's order.

Column: 41467_2024_48422_MOESM4_ESM.xlsx-Fig_6c-Target
Genes (8): CXCL9 HMOX1 IFIT1 IL6 ISG15 MX1 MX2 TNF
